Source: Rummagene, which extracts columns of genes from supplementary tables. Genes are given as human symbols even where the study used another organism, and not in the table's order.

Genes (32): TTC3 RNF128 SOX2 NEDD4 TRIM21 STUB1 WWP2 TRIP12 TBK1 TRAF6 SPOP TRIM22 NUCLEOLIN BRCA1 UBR5 ABLIM1 NEDD4L TRAF2 MARCHF1 RNF187 MUL1 RLIM RNF146 XIAP RBCK1 TRIM29 CD274 TRIM26 MKRN1 TRIM28 RNF180 TRIM24
Column: v1.xml-Table_1-Category

Genes (22): USP7 USP4 OTULIN OTUD7B USP25 USP8 TP53 USP22 USP3 USP46 USP39 BAP1 USP2 COPS5 USP36 USP33 USP51 CTLA4 USP45 USP14 USP28 USP54
Column: v1.xml-Table_2-Category

Genes (18): TWIST1 RBM28 USP1 POU5F1 USP11 TP53 CD274 USP38 TRIM21 LRP6 MYC MDM2 USP15 KLF5 SOX2 USP5 CYLD IKBKG
Column: v1.xml-Table_2-DUB

Paper: PMC13729422
